Paper: PMC9684116
Source: Rummagene, which extracts columns of genes from supplementary tables. Genes are given as human symbols even where the study used another organism, and not in the table's order.

Column: 41598_2022_Article_24226.nxml--Protein
Caption: Of the 65 proteins significant in the CATHGEN discovery cohort multivariate analyses, **2**  Proteins associated with HFpEF in both discovery CATHGEN and validation TECOS multivariate modelsUnivariate modelOR (95% CI)LCN2U-PARIL-1raKIM1CSTBGal-9TIMP-1MATN2XCL1NEMOCRELD2MMP7SUMF2TXNDC5PRELPTMSB10CDH2PARP-1SPINT2FCGR3B
Genes (19): TXNDC5, CDH2, CSTB, PLAUR, MATN2, PRELP, SPINT2, MMP7, CRELD2, PARP1, IKBKG, XCL1, LCN2, SUMF2, HAVCR1, TIMP1, TMSB10, IL1RN, FCGR3B

Column: 41598_2022_24226_MOESM1_ESM.xlsx-Supplemental_Table_3-Unnamed_1
Caption: for emergency room visits or hospitalizations > 30 days from study enrollment (Supplemental Table **S1**)  Supplementary Information 1
Genes (416): VCAM1, ADAMTS13, IL18, SERPINB6, CA5A, IL7R, CHL1, TFF3, CPA1, B4GAT1, RETN, CLEC14A, LPL, MESD, VCAN, COL18A1, SAA4, FAP, CXCL16, CD2AP, ITGA5, TXNDC5, CD79B, CDON, HTRA2, TFPI, PAM, NOMO1, ICAM1, IGFBP6, PAPPA, SEMA3F, CD84, ITGB1BP2, DCN, PECAM1, SIGLEC7, AXL, PCSK9, NPDC1, ADM, CD163, LEP, CD4, CA6, FSTL3, DEFA1, LAIR1, CD74, RARRES2, MBL2, PRTN3, DAG1, PGLYRP1, CCDC80, CTSO, ENPP7, CD177, KLK6, SPON2, IDUA, CTRC, TNXB, ENG, FCGR2A, TNFRSF10C, GRAP2, CDH2, MEPE, CHRDL2, STK4, AGRP, KIT, OSMR, TFF2, MMP3, TYRO3, AHCY, CA1, VEGFD, NPPB, TIMD4, MARCO, IGF2R, APP, PARP1, AMBP, KITLG, FUCA1, CES1, CCL15, TNFRSF14, IKBKG, ITGB2, SRC, F7, THBS4, TIMP4, MERTK, SPP1, CPB1, STIP1, B4GALT1, TRRAP, PEBP1, FCRL1, MYOC, CD93, SCGB3A1, PTPRF, ICAM2, FABP2, LTBP2, BAG6, DKK3, VASN, CGA, TGFBI, CD164, CCL2, CDHR5, MB, CRKL, LILRA5, CDH1, CA13, ACP6, PAG1, CTSL, GLO1, SELE, MIF, CSTB, CNTN1, SIRPB1, CLUL1, REN, RTN4R, GP6, FKBP4, AZU1, PLA2G7, CD58, CLSTN2, NQO2, TSHB, SCARF1, IL16, CTSH, IL36R, INHBC, CCL14, TYMP, CNDP1, CTSD, FABP4, CRHBP, LILRB2, MPO, TNFRSF11B, HAO1, HMOX1, TEK, APEX1, DDC, COMT, QPCT, TGM2, PPP1R2, TNFRSF1B, CLEC5A, ROR1, SFTPD, CHI3L1, APOM, SELPLG, FBP1, QDPR, SDC4, THOP1, CRELD2, MMP9, IL4R, IL1RN, P4HB, TNFSF13B, IGFBP1, OMD, FCER2, SNAP29, CA3, IL6R, GDF15, XG, TNFRSF13B, CDH5, VSIG2, PROC, GHRL, GUSB, WFIKKN2, TIMP1, PRELP, PLAUR, MMP12, GP1BA, ARSA, ROBO1, SPON1, TMSB10, CD46, THPO, DPP4, CNTN4, LYVE1, PRSS2, ACE2, NPTXR, DLK1, ANPEP, LILRB1, PDGFRB, IL1R2, CD69, C2, RNASE3, CCL5, ANGPTL7, IL17D, CCL3, PTX3, COL1A1, CLMP, SOST, CA2, ACAN, SNAP23, FCN2, TNFRSF10B, PTPRS, TNFRSF11A, TPP1, CRTAC1, FCRL5, LRP11, CR2, DIABLO, AOC3, HDGF, ANXA11, TCN2, LRIG1, FAS, PDCD1LG2, PLTP, KYAT1, NUDT5, CXCL1, SUMF2, REG1A, UMOD, CTSF, TF, ENO2, NCAM1, LAMA4, SERPINA7, IGFBP7, GAS6, PTPN6, SPINT1, PAMR1, IGFBPL1, SPINK1, CD109, TNFRSF1A, ANGPT1, ENTPD5, F11, ITGB7, LTBR, ANGPTL4, IL13RA1, SPARCL1, RELT, TNFRSF10A, MATN2, PARK7, CST6, BLVRB, PILRB, NRP1, CA4, FETUB, IL17RA, ADGRE2, ADGRG2, METRNL, SPINK5, ALDH1A1, SORT1, TINAGL1, PRCP, VSIG4, SEMA7A, IL27, HAVCR1, CST3, GAL, DAB2, EGFR, ANGPTL3, SPINT2, HAVCR2, HSPG2, IL1R1, CHIT1, ALCAM, MMP7, SERPINB8, CCL16, CANT1, MSMB, ITGB1, COLEC12, PLA2G4A, PGF, IGFBP3, XCL1, CRIM1, CEACAM8, ITGAM, C1QTNF1, MEGF9, SERPINA12, ANGPTL1, BST1, USP8, SELP, CD209, LILRB5, MEP1B, PON3, BCAM, SERPINA5, ANGPT2, ESAM, FCGR3B, ANG, S100P, THBS2, PRSS8, PLXNB2, NADK, SELL, MMP2, CD1C, DPP7, BOC, KLK10, FAM3C, SOD2, EFEMP1, CD40LG, NID2, SLAMF7, MFAP5, PILRA, PCOLCE, CD99L2, LCN2, NID1, MFGE8, COMP, ST6GAL1, PI3, PEAR1, DECR1, NOTCH1, EPHB4, TNC, CCL21, CD59, ICAM3, REG4, LGMN, DSC2, PPIB, CTSZ, ARG1, MCFD2, CCL24, REG3A, MET, TGFBR3, GRN, NECTIN2, CD300LG, GLRX, GNLY, COCH, CLEC11A, PRSS27, CFHR5, APLP1, TREML2, ANXA4, CCL17, SOD1, SSC4D, CCL18, SCGB3A2, ENPP2, IL6, TIE1, CASP3

Column: 41598_2022_24226_MOESM1_ESM.xlsx-Supplemental_Table_4-Unnamed_1
Caption: for emergency room visits or hospitalizations > 30 days from study enrollment (Supplemental Table **S1**)  Supplementary Information 1
Genes (415): ENPP2, SPINT1, IL1RN, VCAN, CLEC5A, DDC, SEMA3F, CDON, KLK10, AXL, PLTP, CRELD2, PTPRS, TNFRSF11B, DSC2, ACP6, CRKL, FAM3C, NOTCH1, TNC, CTSZ, MEGF9, NPTXR, PRSS8, ANGPT2, LYVE1, HAVCR1, GAS6, REN, CDH5, CD164, TYRO3, PCSK9, TIMD4, CD59, DKK3, THBS2, FKBP4, DPP7, SPON2, TEK, MMP7, SERPINA7, IL16, XCL1, CEACAM8, CRHBP, SELPLG, DPP4, PRCP, CXCL16, FUCA1, TIE1, TREML2, CD177, IL17D, FABP4, B4GALT1, TIMP1, PAPPA, DCN, SUMF2, CTRC, PLA2G7, CTSO, PLAUR, IGFBP1, CD209, FSTL3, CASP3, TNFRSF13B, CCL14, CLSTN2, TNFRSF1B, NOMO1, PDGFRB, ITGA5, CD300LG, SPON1, INHBC, RETN, PTPRF, ALDH1A1, NRP1, CD109, CD163, TNFRSF10C, AHCY, PLXNB2, CD74, AZU1, SDC4, HAVCR2, DAG1, CA13, TFF2, NADK, CLEC11A, PPIB, SERPINB6, KIT, MESD, CES1, FAS, TRRAP, SOD1, LTBP2, CHI3L1, IL7R, MB, PON3, CD69, NID2, DLK1, CCL15, NECTIN2, NPPB, ANGPTL1, CD46, MFAP5, TMSB10, CTSL, LPL, CD4, HAO1, GHRL, ENPP7, COL18A1, STIP1, IGFBP6, MYOC, PRSS2, HMOX1, NCAM1, SIGLEC7, SSC4D, GUSB, CD93, PPP1R2, SCGB3A1, CD84, PCOLCE, ICAM1, MPO, SNAP29, CCL16, P4HB, NUDT5, IGFBPL1, MMP9, APLP1, IL1R1, TFPI, IL4R, SPINK1, PEBP1, SLAMF7, CCL18, BLVRB, IL6R, PGF, COL1A1, CNTN1, SOST, FCGR2A, CHL1, LILRB2, CLUL1, SORT1, APOM, CA6, AGRP, FABP2, ANGPT1, VEGFD, MMP3, MET, LEP, TGFBI, BST1, PRSS27, FCER2, CD58, MIF, MEPE, TPP1, ITGAM, C1QTNF1, ADM, CLEC14A, CNDP1, LGMN, LRIG1, ALCAM, PILRB, DIABLO, CDHR5, GAL, SELP, C2, ENTPD5, VASN, GRAP2, CTSH, MERTK, TXNDC5, PEAR1, VSIG2, BCAM, TGFBR3, ACAN, MFGE8, SPP1, GRN, ITGB2, TNFRSF1A, CXCL1, XG, CRTAC1, SELL, TNFRSF10B, IL1R2, CCDC80, ANPEP, LILRA5, ADAMTS13, CCL2, AOC3, FCRL5, HSPG2, SNAP23, LRP11, PLA2G4A, LAIR1, TNXB, TNFRSF10A, CA5A, COMT, BAG6, BOC, TYMP, IL18, RTN4R, IGFBP3, LILRB5, CSTB, TFF3, DECR1, IL6, CRIM1, APP, ST6GAL1, CST3, ROR1, CPB1, CCL5, ENG, STK4, CANT1, CD40LG, ARG1, AMBP, PI3, DEFA1, TF, CTSF, EPHB4, SAA4, NID1, THBS4, CA4, PARK7, ANXA11, ADGRE2, MEP1B, SOD2, GLRX, ANXA4, CA1, CGA, PECAM1, RNASE3, EGFR, SPARCL1, FBP1, CDH1, CR2, CDH2, LCN2, FCGR3B, TSHB, CA2, CNTN4, F7, CHIT1, ARSA, LAMA4, PARP1, SRC, IL17RA, ANGPTL3, CD79B, REG4, OSMR, LTBR, THOP1, SIRPB1, CCL24, ESAM, KITLG, SPINK5, IGF2R, IL36R, ACE2, SFTPD, SELE, ICAM3, MSMB, CPA1, TNFSF13B, B4GAT1, PAM, WFIKKN2, ANG, APEX1, FCN2, PAMR1, GLO1, CHRDL2, CCL21, ROBO1, GP6, PTX3, VSIG4, IGFBP7, CD2AP, PTPN6, CTSD, SERPINA5, IDUA, IL27, KYAT1, GDF15, HDGF, UMOD, TCN2, MBL2, GNLY, ANGPTL4, METRNL, PAG1, TIMP4, TGM2, CD99L2, CCL17, SERPINA12, FETUB, MATN2, ITGB1BP2, SCGB3A2, QPCT, MMP12, GP1BA, CCL3, PROC, HTRA2, SEMA7A, ENO2, ADGRG2, CST6, KLK6, RARRES2, USP8, NQO2, RELT, ANGPTL7, TNFRSF11A, EFEMP1, ITGB1, PRTN3, QDPR, IL13RA1, REG1A, CA3, CFHR5, MCFD2, FCRL1, THPO, COMP, F11, MARCO, OMD, PRELP, PDCD1LG2, NPDC1, VCAM1, COLEC12, ICAM2, FAP, CD1C, PILRA, SERPINB8, LILRB1, CLMP, TNFRSF14, DAB2, SPINT2, REG3A, MMP2, ITGB7, COCH, PGLYRP1, SCARF1, TINAGL1, IKBKG

Column: 41598_2022_24226_MOESM1_ESM.xlsx-Supplemental_Table_6-Unnamed_1
Caption: for emergency room visits or hospitalizations > 30 days from study enrollment (Supplemental Table **S1**)  Supplementary Information 1
Genes (59): PARP1, PGLYRP1, ANGPTL1, XCL1, LAIR1, SFTPD, LCN2, HMOX1, MMP7, CCL14, TFF3, SPINT2, VEGFD, TIE1, GDF15, ANGPTL4, CLSTN2, CA6, IGFBP3, THBS2, HAVCR1, CD79B, IGFBPL1, SPON2, TIMP1, TMSB10, CTSL, MMP2, CEACAM8, SELPLG, MATN2, IL6, CLEC11A, CA5A, EFEMP1, TNC, OSMR, CDH2, SERPINA12, AOC3, IL1RN, VSIG4, IL27, TIMD4, CCL16, LTBP2, CRIM1, SUMF2, ADM, CRELD2, FCGR3B, IKBKG, PLAUR, IL18, SPP1, ANGPT2, TXNDC5, PRELP, CSTB

Column: 41598_2022_24226_MOESM1_ESM.xlsx-Supplemental_Table_9-Unnamed_1; 41598_2022_24226_MOESM1_ESM.xlsx-Supplementable_Table_10-Unnamed_1; 41598_2022_24226_MOESM1_ESM.xlsx-Supplementable_Table_10-Unnamed_12; 41598_2022_24226_MOESM1_ESM.xlsx-Supplemental_Table_11-Unnamed_1; 41598_2022_24226_MOESM1_ESM.xlsx-Supplemental_Table_12-Unnamed_1; and 4 more
Caption: for emergency room visits or hospitalizations > 30 days from study enrollment (Supplemental Table **S1**)  Supplementary Information 1
Genes (28): AOC3, LCN2, CRELD2, PLAUR, FCGR3B, TMSB10, CLSTN2, VEGFD, SELPLG, IKBKG, SUMF2, MMP7, IGFBP3, PRELP, TIMP1, PARP1, HAVCR1, TXNDC5, XCL1, IL1RN, CA6, MATN2, CSTB, CA5A, CDH2, SERPINA12, SPINT2, CCL16
